Source: Rummagene, which extracts columns of genes from supplementary tables. Genes are given as human symbols even where the study used another organism, and not in the table's order.

Genes (34): SLC4A8, LETM1, TMEM132E, AHNAK, HMX1, ATP1B1, NES, COG5, ATPAF1, PLCB3, MACF1, SIX1, CLASRP, SH3D19, MTUS2, PPL, CCDC42, RNF39, CD160, CD300LB, RHOBTB1, VCPIP1, HAUS1, PPP6C, EP400, NSD2, PYGL, FAM47E, RHOU, NF2, PKDREJ, GALNT14, ESPL1, PARN
Column: ADVS-11-2402284-s002.xlsx-Supplementary_Table_S2-Unnamed_2

Genes (24): NF2, TMEM132E, CD160, CCDC42, PKDREJ, FAM47E, CD300LB, HAUS1, RHOU, AHNAK, ATP1B1, COG5, PLCB3, NES, SIX1, SLC4A8, VCPIP1, EP400, NSD2, SH3D19, CLASRP, MACF1, PPL, PPP6C
Column: ADVS-11-2402284-s002.xlsx-Supplementary_Table_S3-Unnamed_2

Genes (126): SWAP70, CAVIN1, ECPAS, CBL, CDH6, DACH2, HOOK3, ADISSP, WLS, ATXN10, COL16A1, SLC6A15, EPB41L3, SCD, COL1A1, SMAD4, THY1, CAMK1D, FKBP10, ATAD2, NOTCH3, OGA, FSD1, MINPP1, EMILIN1, PPP4R4, IARS1, EP300, DCAKD, GNA11, EML4, IKBIP, PALD1, ALCAM, QKI, RRM1, DGLUCY, PALM, CIRBP, DHPS, GUCY1A1, CENPM, SORT1, PPIL2, ADSL, NCAM1, SMARCA2, IMPACT, ATP1B3, SARM1, NCAPH2, ZHX1, ELMO2, AHNAK, TCF12, TBC1D13, PTK7, PPAT, IRAK4, DERL1, GPATCH11, ADD2, PALLD, ANXA6, RTL8B, MRC2, BABAM2, FKBP7, MAB21L2, FKBP9, HEATR3, CNN3, MAGEA4, LNPK, CEP170, CACNA2D1, STING1, P3H3, ARNT, P3H1, ANTXR1, CTAG1A, PTPN13, NCOA2, NOLC1, FNTA, FKBP5, NIPSNAP3A, MPG, CDKN2A, FAM91A1, ZNF618, CNTN1, ZNG1A, TRPS1, CALD1, TRIM32, TCF3, HYCC1, DDR2, CNTNAP1, LAMC1, UACA, CAMKMT, CXorf49, TCF25, PRMT3, SHC1, NFIB, ABRAXAS2, PANK2, DPYSL4, SLC7A5, PDCL, CUTA, SELENBP1, IDI1, ARID1A, MRI1, PALM3, RNH1, P3H2, ROR2, NES, SH3PXD2B, XPR1
Column: ADVS-11-2402284-s002.xlsx-Supplementary_Table_S4-Unnamed_1

Genes (87): PBXIP1, BABAM2, PSAT1, TP53I3, ENAH, CAVIN1, SRGAP2, RSRC2, ADD2, OSBPL6, FERMT2, RDX, CALD1, VSNL1, GJA1, NFIB, FXYD1, SHC1, CAMK1D, IARS1, ABRAXAS2, TRPS1, WDR24, ROR2, ADSL, GPATCH11, FKBP9, SPECC1L, MRI1, P4HA2, SCCPDH, BICD2, TIPRL, HYCC1, MAP1B, PALM3, FKBP5, STXBP1, SARM1, FKBP10, ENG, BCAT1, CNTNAP1, SLC7A5, CD248, TMA16, RTN4, STING1, GPSM1, CD99L2, NFIX, XPR1, DTD1, FKBP15, SLC30A1, CACNA2D1, COL11A1, NPM1, MAGED2, LRRC59, LNPK, ALCAM, MAP1A, EMILIN1, CPS1, VIM, PEA15, ZHX1, ZCCHC3, AHSG, ASS1, CHMP5, PALLD, PTMS, HMOX1, CDH6, ANXA6, RAD23A, IK, FLNA, MME, RPS6KA5, PTK7, ADAM15, THY1, TMEM192, INPP5B
Column: ADVS-11-2402284-s002.xlsx-Supplementary_Table_S5-Unnamed_1

Genes (104): PSMD1, CYB5A, MPI, GCNT1, ACTB, PEBP1, DHRS3, SF3B1, SPAG1, APOB, TTC4, CMYA5, ARFGEF1, PYGM, SNX9, OPTN, HLA-C, SYNC, UTP3, C1S, SNAP91, TRIP12, PALS2, NXF1, VPS39, IDI1, IDH3A, GTF2I, COPB2, B3GALT4, PTGES2, SCIN, CHD1L, ACADM, LEMD3, PLD3, EHD2, P2RX4, TRIOBP, PRDX5, HAUS1, GNRHR, TACC1, HLA-B, TRAPPC14, HEXB, HBE1, BRAP, RACK1, CSE1L, TBL2, YLPM1, PIN4, CALR, MACF1, TNXB, MTMR3, PAFAH1B1, TXNRD2, SPRY4, CDV3, DCC, DOCK5, MFSD1, OCLN, LHPP, EEF2, MGA, GSX1, CSRP1, LY75, PDPR, GSTP1, GNB1, FLNB, LDHAL6B, KIF2A, KDM1A, EMC8, PSMD7, NCOR2, MSH2, MYPN, SRP72, ADAR, PGAM4, UBR3, P4HB, IFI44, TJP2, TOR1A, GBF1, MUC5B, TRAF3IP3, UTRN, UBR5, HLA-A, CCT6A, FBLL1, NOP16, POTEJ, GPAT4, TPD52L2, MAGT1
Column: ADVS-11-2402284-s002.xlsx-Supplementary_Table_S7-Supplementary_Table_S7_The_endogenous_W_F_substitutants_detected_from_8_pairs_of_EBV-positive_and_EBV-negative_GC_tissues

Genes (85): RHOV, GOLGA8Q, HLA-DQB1, FRMPD2, NUTM2G, CAPN11, GGH, DNAH9, RIIAD1, ZDHHC11B, CORO7-PAM16, LEPR, FPGT-TNNI3K, SPATA46, TEX38, IMPG1, PRR36, SNED1, ADGRV1, FATE1, SMCO3, TAS2R5, CLDN16, RSPH10B2, GPC5, B4GALNT4, ANKRD61, MASP2, PRRT2, AJAP1, DEFB124, NPIPB12, FAM216B, LPAR4, PLAC1, GSTA1, GPR17, MMRN1, ALKAL1, NUTM1, CDH20, FAM13C, ZFR2, NEDD8-MDP1, AVPR1A, TUBA3D, TEKT4, SLC6A12, ZNF727, SYNGR3, TMED7-TICAM2, LDHAL6B, DHDH, XG, RNFT2, DLGAP2, WFDC2, FGF20, TSSK4, GC, KCNT2, C4orf54, LAMA1, TAS2R4, STPG3, ANK1, ADAMTSL1, TRIM66, COXFA4L3, SLC23A3, LOXHD1, HEPHL1, RGS6, KLC3, ERVW-1, CYP2C19, TNFSF18, DNAH14, SLC10A6, ZBTB16, GOLGA8H, SBK3, POMK, KLF1, HOXD3
Column: ADVS-11-2402284-s002.xlsx-Supplementary_Table_S9-Unnamed_1

Paper: PMC11425274
